Source: Rummagene, which extracts columns of genes from supplementary tables. Genes are given as human symbols even where the study used another organism, and not in the table's order.

Genes (6): GLOD5 HPD MCEE GLOD4 HPDL GLO1
Column: v1.xml-Table_1-Genesymbol

Paper: PMC10013676
